Paper: PMC9221133
Gene lists read by software from the paper's tables and supplementary files (Rummagene). Names were converted to human gene symbols, whatever the organism studied; row order is not kept.

Column: cancers-14-02933.nxml--Gene
Caption: were common cancer genes with significant distribution differences between the TMB-H and TMB-L groups (**Table 3**)  Different distribution of common cancer genes in Stage I and IIIA hypermutated and nonhypermutated CRCATMALKNSD1UBR5TRRAPBCL9CARD11KDM5CMN1PIK3CAPTPRTAPC
Genes (12): APC, UBR5, MN1, NSD1, PTPRT, PIK3CA, CARD11, KDM5C, TRRAP, ATM, BCL9, ALK
